Source: Rummagene, which extracts columns of genes from supplementary tables. Genes are given as human symbols even where the study used another organism, and not in the table's order.

Genes (1258): SIRT4 MRPS25 ACADVL DHRS2 BCAT2 CASP4 NDUFC1 SUCLG2 PC ATP5PO HIGD1A PPP3R2 NDUFB5 MRPL27 MSRA MRPL17 ARMC1 PPP3CC SLC25A37 MIGA2 RMND1 SAMD9L HADHA COX15 MAVS ABCG2 TOMM20L NUDT9 NDUFS4 CCDC70 MRPS12 GPS2 CKMT1B SLC8B1 MARS2 MRPS31 PDF MRPL54 MIEF2 ACP6 TP53 CHCHD4 ECSIT TST PTCD1 STARD13 CPOX CCDC90B NDUFA11 AMBP MTHFD2L CLPP RTN4IP1 COX6B1 IMMP1L UQCR11 UQCC1 APEX1 SLC25A12 COX7B NRDC IFI6 MRPL28 AK3 PPM1K SLC25A13 TIMM22 PYCR2 TMEM8B TUFM TARS2 BNIP3 USP30 RBFA KLC3 UQCRFS1 MTLN FARS2 SHMT2 ARMCX6 MAP1LC3B ALDH1B1 SLC25A43 GK MTFP1 SLC41A3 MFF TIMM9 TIMM23B SURF1 ACSS1 COX4I2 CYP27C1 DLST COQ4 DIABLO CPT1A GLS2 CLIC4 NDUFB7 COQ6 SLC25A45 SLC25A39 CLYBL KGD4 SLC25A27 DHX30 MRPL35 ACOD1 MICU2 RSAD1 CMC2 NAXE OXA1L ETFA SFXN2 BCKDHA TYMS MT-ND5 MCCD1 CPT2 ALKBH1 HTD2 PDSS1 CS PLN MRM3 LETM1 MT-ATP6 SPATA18 GCSH TRAK1 SOX10 JTB LETMD1 MRPS14 NDUFA6 MTHFD2 NDUFAF1 MRPS33 PLA2G2A AKR1B15 GLRX5 UBIAD1 PRDX5 MRPL53 ACSL3 ACADL LDHB ATP5F1D GUF1 TOMM22 NDUFS6 RAD51C MRPL41 FIS1 MRPS6 HADH TIMMDC1 ACSL5 SLC25A48 FPGS NDUFA1 PDHA1 GATD3 LIG3 FLVCR1 TOP3A WDR26 SELENOO DBT SLC35F6 SGK1 MRPS2 NDUFB3 DHX36 BCKDHB MRPL32 NDUFAF4 LTAP1 CISD2 SUCLA2 PTPMT1 MRPL46 MRPS10 ALPL BIK GOLPH3 KLK6 PRKCD NSUN2 MTX2 NOL3 SNN SFXN1 ATP5MGL GRAMD4 CYP2U1 OTC COA4 CYP27B1 PNPT1 NOD2 MRPL42 SDHD ATP5PF MRPS27 ATAD3A ATP5PD STX17 YARS2 SLC25A2 DGUOK UQCR10 COX8A GK2 RNF144B ATP5F1A UBC LIAS MLYCD MRPL20 POLRMT PINK1 TOP1MT SQOR ACO2 AMACR NLRP5 ACSL6 MTRES1 STAP1 ME2 PDK3 IMMP2L SCO1 COA3 MRPS26 UQCC2 PET117 ADSS2 PET100 MRPS15 CRAT SLC25A1 SUCLG1 GLRX2 FASTKD3 TIMM17A MRPL36 MPST BOK HSD17B8 CKMT2 MRPL48 PPOX EXD2 SLC25A20 HUWE1 MRPS18A NDUFA3 NDUFS3 ATP5MK SDHAF2 COX8C COX11 TIMM44 GCAT CYRIB PANK2 MRPS7 BLOC1S1 AURKAIP1 PNPLA4 FDXR HIGD2A MCUR1 MCCC1 TRUB2 MRPS16 PPP2R2B UQCC3 TOMM7 SLC25A30 PRICKLE3 BNIP3L YME1L1 CDK5RAP1 MCAT CARD19 PPP6C AGMAT NENF STAR UCP2 MRPL58 ADPRS BLTP1 PDK2 PLA2G4C TRIT1 TRMT10C TCAIM HAGH ETFBKMT PRKACA SLC25A53 UBB ATP5MF ARMCX1 MT-ATP8 SARAF EXOG CMC1 NDUFA2 HCLS1 TRIM39 ACSF2 CYB5R3 BCL2L1 UBA1 CYB5B USP15 BCO2 DNAJA3 TRIM31 DYNLL1 ACACB DUSP18 SPATA19 MUTYH PRIMPOL PI4KB HSD3B2 ETHE1 TOMM40 ARMCX3 CNR1 GLUD1 CRLS1 ALDH18A1 MRPS34 TRAF3 DECR1 MUL1 SLC25A36 AKR7A2 MT-CO2 SLC25A52 SLC25A41 RGS2 PFDN4 DHODH FATE1 COX5B OAT DNM1L CABS1 STYXL1 COX20 BCS1L C11orf65 CHCHD5 TIMM21 VWA8 THEM4 RAD51 TMEM65 SLC25A29 ACSS3 TOMM20 MCCC2 ABL1 SDHAF1 AK4 PFDN2 ATP7B MICU1 SLIRP SLC25A38 SLC25A40 OGT MAPK8IP1 ZFYVE1 QRSL1 BRI3BP CBR4 NIT1 STING1 COX17 ABCB6 AMBRA1 HK1 MSRB3 COASY NLRX1 SARM1 KIF1B DNAJC15 ATP5MJ MTERF2 MT-ND1 TAX1BP1 HSPA9 ATG4B MYO19 MRPL14 DNAJC30 OXSM HRK AQP8 ALDH6A1 SCO2 NSUN4 RIDA DHFR RTL10 RAB5IF HARS2 RAF1 GFM1 NDUFAB1 DCTPP1 UQCC6 FASTK MRS2 BAK1 COX7A2 OGG1 OXR1 FXN HK2 CYP24A1 MRPL18 MIMS2 MRPL50 BCL2L2 ACSF3 DNAJA1 ACAT1 PLA2G6 PNPLA8 NDUFC2 FGR ATPSCKMT RPUSD3 PIF1 TP53AIP1 FLAD1 HAT1 IDH3G LONP1 UQCRQ MTG2 PPTC7 GPER1 GATB IFIH1 UQCRC2 ABCB10 SLC25A3 MYG1 NUDT1 ARL2BP BCL2L13 CYCS MRPL45 MSRB2 FOXO3 GATC ALDH1L2 THEM5 TRMT61B DELE1 PABPC5 MPG IMMT MTHFD1L NUDT8 NAXD DUSP21 PDE2A HCCS MRPL1 NDUFA9 ERBB4 MCU NR3C1 CASQ1 VPS13C SFXN4 MPC1 PGR AUH VAMP1 HIF3A STK11 NDUFB9 PGRMC1 PDE12 ACSM3 AIFM1 DDX1 MRPL43 ASB9 COX7A2L TRIM14 OPA1 REEP1 RNF185 ABHD10 FEN1 LACTB MRPL23 METTL15 ATPAF2 TRNT1 SDHAF3 URI1 MRPS17 ALDH4A1 SLC25A11 MRPL38 ADHFE1 CFAP410 ISCU MRPS22 TXNRD2 CYP27A1 CEBPZOS SLC25A19 COX19 BCKDK MRPL47 ENOSF1 AFG1L SFXN3 MLXIP MRPS30 HLCS MRPL2 MRPL10 NNT CA5A ECI2 PLIN5 ACOT7 PHB2 ABCE1 TAMM41 PACS2 PISD PCCA MTERF3 TIMM50 YRDC L2HGDH OPA3 CHPF PLEKHN1 AGK COX10 RDH13 EARS2 OSGEPL1 COQ2 UNG DEPP1 PHYKPL TOMM34 CPS1 NDUFV2 GHITM MTX3 CEP89 VDAC1 MRPS5 MTFMT SYNJ2BP EFHD1 SLC25A34 MRPS28 MRPL52 TMX2 MT-ND4L ACAA2 NDUFA8 ACAD8 ARMCX2 PTCD3 ERCC6L2 ALAS2 FAHD1 HEMK1 ETFB MRPL15 IRF3 SLC25A22 MRPS9 VARS2 MFN1 MIGA1 AARS2 CYP11A1 GIMAP8 AASS CCDC51 ACSL1 SLC25A31 C10orf88 DHX32 GLUL ACSM4 PDP1 MDH2 BLTP2 PRELID1 MRPL24 PDSS2 FUNDC1 TMEM223 DMAC2 ACADSB COQ10A SDHB SH3BP5 MAOA FEM1A GLS NDUFB4 SDHA SARDH SLC25A4 NUBPL GCK MRPL12 TMEM177 DMGDH ALKBH7 PYCARD NGRN MTG1 ACSL4 ME3 MRPL13 MGME1 COX4I1 ATP5ME ARMC12 XAF1 MTX1 NOA1 CARS2 ZNFX1 NDUFS7 ECI1 NDUFAF5 AFG3L2 NDUFAF7 DDX28 FASTKD4 MGARP RHBDD1 AFG2A PDK4 GPX4 METTL13 SLC25A44 HSCB PI4K2A MTCH1 MRPL55 TIMM8B GFM2 MYOC RAB11FIP5 HIBADH LIPT2 SOD1 NAGS OAS1 VDAC3 SLC9B2 SLC44A1 VPS13A TMEM14C ATG9A TSPO HAX1 ROMO1 AGTPBP1 DUT CHCHD3 TRAF3IP3 MPV17 RAB40AL TIGAR DEGS1 ACSM1 VRK2 MT-CO3 ABCB7 RPS3 RHOT1 MMAB TIMM8A ACADS ZDHHC8 TFAM COA7 PRKN SCP2 FBXL4 HMGCL MRPL39 PDHX DIP2A RPS6KB1 GRPEL2 BAD COA8 GCDH TDRKH NUDT13 ATAD1 SLC27A3 SLC25A28 MRPL21 HIBCH S100A1 UQCRH NDUFA7 SPNS1 RARS2 LETM2 APOOL NLN SUPV3L1 TGM2 TRIAP1 TIMM29 GLOD4 MTUS1 TRMU DISC1 SFXN5 SRC MT-ND3 PHB1 MRPL49 COX14 COX18 SERAC1 PDPR BDH1 C19orf12 NDUFV1 RHOT2 ACADM NADK2 NDUFAF3 MT-ND6 TMLHE ATP5F1B ATPAF1 MGST1 CLPX NDUFB2 MTOR MAPK10 SECISBP2 RAB32 COQ8A IFI27L2 SLC25A25 CLU SPATA33 NDUFS2 HPDL MT-ND2 MTRFR CMC4 PIN4 SLC11A2 AIFM2 CYC1 MRPL19 NDUFS1 COX7B2 BCLAF3 MTIF3 NDUFA10 HSD3B1 CYP1A1 MTIF2 PYURF METTL9 MIPEP PMAIP1 SHC1 TOMM5 COQ7 PRDX3 IDH2 QTRT1 SLC30A2 FADS1 SAMM50 NDUFS8 SIRT1 SLC25A26 ECH1 ABAT TIMM17B FASTKD1 LIPT1 ACSM5 ATG4D MCL1 SLC25A15 PLD6 DNAJC11 PPA2 PAK5 DARS2 AK2 DLAT RPUSD4 FH LACTB2 LRRK2 XRCC3 NGB RNASET2 FOXRED1 CHCHD1 METAP1D CYP11B1 SMCP NTHL1 MRPS24 PLA2G4B CLPB MCUB TMEM14A SLC25A18 MRPS18C MOAP1 MAPK12 STOML2 MTO1 DMAC2L PRKCA MTFR2 CISD1 PIGBOS1 LYRM4 NDUFS5 HAP1 PCK2 UQCRHL MTCH2 MRPS35 CHCHD6 DDAH2 CFAP91 BCL2L10 NDUFB10 C1QBP APEX2 NUDT6 SMIM20 GADD45GIP1 SLC25A10 TK2 NDUFB8 SYNE2 NMNAT3 THG1L PUS1 SLC25A51 PARL RMDN3 SLC25A42 BBC3 CISD3 PNKD ARG2 ACSM2B CYP1B1 ALDH2 ALAS1 MTERF4 MFN2 TIMM23 POLG POLG2 MT-CYB LARS2 COX6A1 DNAJC19 ATAD3B COX6C RNASEL MRPL40 ECHDC3 ANK2 FKBP8 TRAP1 ABCB8 CKB NME4 SIRT5 BNIP1 MRPL34 SPHK2 ELAC2 DMAC1 IDH3A FHIT PARK7 ENDOG ACOT13 PITRM1 MRPL4 MRM2 PRNP TIMM10 ACSM2A SLC25A46 MMAA RAB7A MTPAP TICAM1 PARG METTL4 VDAC2 FKBP4 POLDIP2 G0S2 BCL2 TTC5 PTCD2 MTRF1L METTL8 STARD7 ATP5MG HINT2 TRMT5 METTL17 CPT1C SIRT3 COX7C ATCAY RXRA GRPEL1 ACOT9 SDHAF4 PDHB NR4A1 ETFRF1 HSD17B10 SDHC NDUFA5 CHCHD2 CDKN2A ISCA1 CASP8AP2 ERAL1 PCCB ARHGAP11B RALBP1 TSPOAP1 TMEM70 MRPS11 UCP1 PRELID3A PPP1CC MRPL11 GLYCTK NDUFAF6 OXCT2 TSFM ACSM6 SOD2 ALDH7A1 PDK1 FAM162A LYRM7 MPV17L2 GPAM IDH3B PARS2 ABHD6 BAX SLC22A14 C14orf119 OGDH MMADHC BCL2L11 MECR BECN1 SLC25A16 GPAT2 DHFR2 TANGO2 HOGA1 AGXT2 ACOT11 PMPCB QTRT2 ISCA2 PPIF MRPL44 PGAM5 NDUFAF2 CAVIN1 NDUFB11 SLC25A6 TOMM70 HKDC1 SPG7 TARDBP ANTKMT AIFM3 DHTKD1 TMEM126A TMEM186 MRPL9 DNLZ BOLA3 PTRH2 BID TCHP TMEM135 PMPCA TRMT2B TRIM24 C10orf67 KARS1 MICOS13 SH3GLB1 COX6A2 MRPS21 TIMM10B ACAD11 NDUFA12 SLC25A23 CYP11B2 CHDH ADCY10 IFIT3 GFER D2HGDH MRPL3 IFI27 GSTP1 CAPRIN2 MSTO1 TFB2M CIBAR1 MTERF1 MYCBP ATP5MC3 SMDT1 CMPK2 IARS2 PYCR1 MICOS10 NEU4 MRPL16 MTRF1 NIPSNAP2 OXCT1 HADHB LDHD GSR ASPNAT DMPK OMA1 KMO REXO2 ACAD9 PPP1R15A OGDHL PRORP PUS10 MRPL37 GLDC SLC25A35 MIEF1 FBXO7 NDUFV3 MALSU1 LRPPRC UQCC5 SIAH3 NARS2 ATP5F1C GTPBP3 CDK1 RUMY1 MMUT RNF5 PLSCR3 AKAP1 XPNPEP3 FDX2 KANK2 MIMS1 MRPL22 PLAAT3 COX6B2 NDUFB6 CHCHD10 FTMT WARS2 SLC25A5 NDUFA13 RCC1L DGLUCY FASTKD2 MRRF COX16 STMP1 SUOX MT-ND4 NSUN3 COQ5 SLC25A24 HSPE1 TRAK2 ASAH2 PEMT TEFM RALA AGPAT5 MRPL30 TMEM242 ATP5F1E TIMM13 HMGCS2 DDIT4 AKAP10 DDX21 PDHA2 CHCHD7 FDX1 COX5A MPC2 NDUFAF8 ATP5PB SORD MRPL33 VAT1 CSKMT NFS1 UQCRB RSAD2 PAGE4 ETNPPL COA1 FUNDC2 WWOX MRPL51 COX7A1 GDAP1 ECHDC2 UQCRC1 COQ9 ATF2 SLC25A32 TMEM126B PAM16 ATP5MC2 WDR81 ALDH5A1 GCKR PGS1 GPD2 CA5B SUGCT FECH ATP5IF1 ETFDH MRPL57 COA6 ATP5MC1 HEBP2 GRSF1 CCN6 BRINP3 DNA2 GOT2 NFU1 IVD MICU3 MCEE SLC25A21 COQ8B CIAPIN1 TOMM40L HSPD1 GATM MRPS18B FASTKD5 SLC25A33 C2orf69 OLFM4 BLID COQ3 PLA2G4F SLC8A3 SSBP1 COXFA4 TMEM11 TXN2 PDP2 COQ10B RAP1GDS1 C15orf62 APOO SARS2 MT-CO1 HSDL1 GLYAT AADAT UCP3 SLC25A47 HSP90AA1 GLUD2 TACO1 CPT1B SLC25A14 ABCD1 ECHS1 NRP1 DAP3 BOLA1 ACBD3 PYROXD2 DLD TOMM6 KHDC3L AMT HTRA2 TFB1M MTFR1 MRPS23 NOCT IBA57 NDUFB1 MAOB NT5M TTC19 MRM1 ACOT2 MMP2
Column: 41420_2023_1710_MOESM4_ESM.xlsx-Mitochondrial_protein_-_String-display_name
Caption: not expressed in that tissue (i.e., no value in the TISSUES database—see Supplementary Table **3**)  Supplementary Table 3

Genes (1246): MRPL40 DMAC2 NDUFB5 BID RPS6KB1 LACTB DHFR PRDX3 SIRT4 AGK PNPT1 MRPL37 TRIM14 TIMM23B C11orf65 COQ10A NDUFA5 UQCRQ OAT STING1 MOAP1 MRPS35 NDUFS8 MTCH1 XPNPEP3 ECI2 BAD CMC2 RSAD1 OAS1 HRK TRAK1 HIBADH SLC25A34 PNPLA8 ALDH2 CMPK2 PPP1R15A CDK1 BLTP2 FBXL4 CYP24A1 MRRF PARG MCCD1 COA8 ETFB ABCB6 ATP5F1C HOGA1 COA4 MTERF2 MRPL55 DMGDH MRPL49 SLC25A30 KMO ASB9 SMDT1 MMAA ABHD10 NDUFS7 MTRFR SIRT5 RTL10 FEM1A RMDN3 SLC27A3 TIMM13 STK11 PRKACA STX17 GPAT2 ACOT11 MRPS14 TSPOAP1 TOP1MT COX4I2 FOXRED1 STARD7 NOL3 PFDN2 SLC41A3 CS ATP5ME ACSL3 SAMM50 CARS2 DHX30 LETM1 MCL1 BDH1 DHTKD1 SPHK2 UQCR10 MPG GFM1 PMAIP1 MAPK12 MRPS12 MIPEP PGAM5 MRPL47 TMEM11 ATP5F1E PI4KB HSCB TRMT10C COX6C TMEM186 HEMK1 PAM16 TP53 NDUFB11 PDPR GPD2 SLC25A19 GLOD4 GATB COX6B1 TOMM6 DELE1 MRPL21 MDH2 ABCE1 ATP5MC2 BRINP3 RNF5 APEX1 NRP1 PLA2G4B PRDX5 ACOT2 ETFDH DDX21 MAP1LC3B ATAD3B CDKN2A DMAC1 ETFA ATP5MF NLRP5 CYCS PDK2 RAB40AL BCLAF3 CHCHD2 AMT TIMM22 FADS1 MRPS26 GLRX5 UQCRH SLC25A2 TOMM22 MIGA2 HTRA2 CHCHD1 ACSM3 MRPL32 PHYKPL OXSM NADK2 GLRX2 TACO1 PLSCR3 KIF1B GDAP1 KLC3 HSPD1 SURF1 MRPS9 PNKD KGD4 MCCC1 AMBRA1 MTERF1 HKDC1 HK1 LDHB TTC19 CCDC90B PPP6C RIDA BCL2L11 NDUFAB1 ARG2 PPTC7 UNG COQ6 MGARP DMPK ZNFX1 GCK PLA2G4F FASTKD5 PLD6 GCKR NUDT13 PDK3 CMC4 MECR TTC5 CBR4 SLC25A51 SCP2 EARS2 MT-ND6 PDK4 DNA2 MRPL41 RNASET2 PRIMPOL SLC8A3 DNAJC19 ABHD6 NIT1 ACAD9 HLCS MRPS34 PYCARD CAVIN1 POLG MTRF1 VRK2 ASPNAT CLYBL AKR7A2 BCL2L10 IFIH1 ALDH18A1 MRPL10 RNF144B COX20 PGS1 AGPAT5 ARHGAP11B GSR LYRM4 MT-CO2 OGDH SMIM20 SHMT2 RALA SH3GLB1 ROMO1 OPA1 NDUFA8 METTL13 PGRMC1 MT-CO1 NDUFV1 TK2 TARDBP PLAAT3 SH3BP5 PYURF PRNP METTL4 IMMT MTFP1 SLC25A23 CYRIB MRPL4 COX17 RALBP1 TMEM65 CYP27B1 PDF C19orf12 D2HGDH PLA2G2A FASTK MRPL58 TMX2 FDX2 GHITM UQCRB COQ9 PINK1 TRNT1 ATCAY MCCC2 CRAT MRPS31 PDSS1 MTRF1L PET117 GLUD2 DHX32 CASQ1 DHODH SLC25A26 METAP1D IFI27L2 CHCHD6 COA3 NAXE APOO HUWE1 OMA1 ATPAF2 PRKCA ADCY10 PI4K2A TRMT5 SDHAF3 PLEKHN1 COASY DYNLL1 FIS1 METTL9 SDHAF4 METTL17 ACOT9 NDUFS2 NFS1 KHDC3L SLC25A20 MRPS23 IDH3G IARS2 ABL1 UBC PDHX SLC25A21 COX6A2 MIMS1 HAP1 SLC25A44 NARS2 SLC30A2 PHB1 PTCD2 TMEM126A MMADHC ALDH1L2 ATP5MG TCAIM COX6B2 BCS1L GCDH PABPC5 SLC25A14 SLC25A35 COQ10B SLC25A32 TMLHE SYNJ2BP BOLA1 ALAS1 COX7B TXN2 TARS2 MIEF2 UQCC2 PPP1CC MTLN DDAH2 COA1 ECSIT ACSL5 NR3C1 CISD3 TRUB2 AFG1L AKAP10 CDK5RAP1 PDHA1 CISD2 GOLPH3 GATM ANK2 VDAC3 GIMAP8 TIMM17B MLYCD CCDC51 BNIP3 TDRKH CKMT2 SLC44A1 SLC25A29 MTX3 JTB NAGS METTL15 CAPRIN2 RMND1 PTCD3 PDHA2 COX8C AGTPBP1 ALDH1B1 NSUN4 VAT1 MAOA NDUFB6 NGB MRPS11 TOMM5 SLC22A14 MRPL14 MRPL50 CHDH HIGD1A OXCT2 OGDHL MAOB CPT1A ACSS3 MT-ATP8 DEPP1 VPS13C HSD17B8 HIBCH MT-ND4L MRPL3 MRPS7 MTX2 RNF185 CYP27C1 SLC25A24 HCCS HADH ZFYVE1 UBB ARMCX1 MRPS5 ATAD1 ATAD3A GLYCTK CHCHD3 PRICKLE3 SOD1 MRM2 FASTKD1 BCL2 MT-CYB SLC25A13 TOMM20 POLRMT TRMT2B VARS2 TOMM40L SDHAF2 SLC25A16 XRCC3 AKR1B15 NDUFS4 NDUFB8 RHBDD1 COX18 ADPRS RNASEL FH HSD3B2 SLC25A53 NDUFB9 LIPT1 IBA57 PACS2 GCAT PYCR1 PLA2G4C COA6 ME3 MLXIP DHRS2 SLC25A40 SPATA33 GLS GFER BCL2L13 DLST MYOC COX7B2 SIAH3 NLRX1 TUFM BCL2L1 CIBAR1 CLPX DDX28 ERAL1 AASS GLUD1 PEMT SDHC DISC1 TMEM14C PRKCD DIABLO TIMM29 PPOX BOLA3 CPT1C HCLS1 HINT2 SDHD MTIF2 NDUFC2 ACSM6 GPS2 TGM2 ATP5PF NDUFAF3 QTRT2 PANK2 FOXO3 DDX1 BECN1 TIMM17A NTHL1 C2orf69 CKMT1B ATP5PD MRPL51 ISCA1 CEBPZOS PUS10 DHFR2 CYP11B1 CABS1 TFAM NDUFA12 PPIF SIRT3 MRPL23 SUCLA2 SHC1 CKB FXN DAP3 MRPL42 BCKDHA RDH13 QTRT1 AIFM1 TOMM7 ACADS MALSU1 AURKAIP1 ME2 FLAD1 HSPA9 MRPL53 IMMP2L ACSM4 SLC25A15 GSTP1 YRDC MIGA1 TFB1M SQOR IDH3A TIMM8B MT-ND2 RAB11FIP5 DNAJC15 PTCD1 ACADVL PDP1 NDUFA7 LIAS PARL ENOSF1 NUDT9 LDHD SDHA WARS2 PLIN5 NMNAT3 ACAA2 TRAF3 CARD19 MRPS6 OTC FASTKD4 AK2 CCN6 LTAP1 ACSL6 RPUSD4 SCO2 ATP5PO MRPS25 RBFA MTPAP ALPL GK MRPS16 SLC25A43 SPATA18 MT-ND5 EFHD1 ERBB4 MAVS TIMM8A RCC1L GK2 ERCC6L2 MTX1 TMEM177 NDUFA9 COX15 SLC25A48 MRPS33 LYRM7 MRPL54 GLUL ETHE1 PCK2 COX5A FDXR VDAC2 NNT PPA2 ACAD11 PRKN TOMM34 PNPLA4 ACOT7 MRPS21 PDK1 TMEM126B AMACR NDUFA3 FATE1 FKBP8 OSGEPL1 SLC25A3 CHCHD5 RAF1 MRS2 RPS3 LRRK2 ARMCX6 MICU3 MUTYH POLG2 MRPL48 DNAJC11 ATG4D CYP11B2 RXRA TRIM31 MTERF3 PLA2G6 CLU MCEE NDUFS3 SLC25A5 PFDN4 APEX2 DLAT TRIT1 AADAT NDUFA2 CNR1 AARS2 SFXN4 CFAP410 ATP5MC1 ABCD1 SLC25A27 HARS2 SGK1 SUCLG1 PPP3CC MRPL45 SLC25A41 HMGCS2 STMP1 SLC25A11 ALKBH1 ACO2 ENDOG ARL2BP SSBP1 MMAB ARMC1 CEP89 TFB2M SLC25A42 TRIAP1 COX16 ARMCX3 SUPV3L1 SLC25A31 ALDH6A1 MRPS28 REEP1 NOCT NSUN2 PITRM1 OLFM4 MRPS15 DCTPP1 PHB2 QRSL1 GFM2 SLC25A45 TCHP SUOX L2HGDH FLVCR1 MRPL18 MRPL30 MRPL12 SCO1 ACSL4 GLDC ETFBKMT BNIP3L FASTKD3 LETMD1 ATPAF1 ATP5F1B TMEM70 ATP5F1D OPA3 BAX PUS1 MRPL35 COX7A1 NOD2 MGME1 STYXL1 RHOT1 SLC11A2 ADSS2 ACBD3 TMEM223 ACAT1 CCDC70 ASAH2 PDSS2 NR4A1 ACSM2A TAX1BP1 NDUFS1 MT-ND3 RTN4IP1 URI1 ACADL METTL8 HSD17B10 PDHB CLPB MRPL20 MIEF1 PC MRM1 ATP5PB MRPL34 SYNE2 SFXN5 C14orf119 ADHFE1 COA7 OXCT1 CPT2 COX19 RHOT2 USP15 MRPL28 ARMCX2 PRELID1 BLTP1 MT-ND1 NIPSNAP2 VPS13A MRPS24 MRPL57 HSDL1 KARS1 PGR ABCB7 COQ8B DNAJC30 PDE2A BCKDK ABCG2 PAGE4 MRPL52 RAB32 OXA1L STOML2 ACSM2B SLC8B1 AK4 NDUFA11 TST TRMT61B PRORP TOMM20L MTFR2 COX7C SLC25A37 MSRA CISD1 ECHDC2 LARS2 PTPMT1 ANTKMT TMEM8B NRDC CYB5B EXD2 TRIM39 HAX1 COX10 NEU4 CSKMT NDUFB7 BAK1 HADHA TANGO2 AIFM2 GPER1 PYCR2 MRM3 FUNDC1 IRF3 SLC25A39 NDUFS5 GRAMD4 YARS2 MRPL44 RAB7A COXFA4 PPM1K TIMM23 MPST UCP2 AGMAT RPUSD3 MAPK10 ECH1 HPDL HMGCL RGS2 MRPL27 FARS2 AUH AKAP1 NENF MRPL43 DNAJA1 ALDH7A1 UQCC3 UQCRC2 GUF1 SOD2 GTPBP3 NGRN TSPO ECHS1 SECISBP2 MRPL2 BRI3BP CHCHD7 CRLS1 COX11 EXOG ETNPPL PDP2 COX6A1 COQ5 PPP3R2 PTRH2 MFN1 TIMMDC1 DEGS1 SLC25A4 MPC1 RAP1GDS1 MTG1 MARS2 CYP11A1 MT-CO3 MYO19 AQP8 PIF1 NDUFV2 MCUR1 SLC25A25 STAP1 VDAC1 NFU1 SLC25A12 ABCB8 NDUFAF5 UCP3 MICOS13 ACADSB CHCHD10 IDH2 NDUFB2 SNN PYROXD2 SDHB MRPL1 CHPF IFI27 AIFM3 FASTKD2 NDUFAF8 COQ3 KLK6 RAD51 TAMM41 HSP90AA1 TIMM21 ALDH5A1 UQCC1 MICU1 TYMS ZDHHC8 COX5B PET100 COX7A2L PCCA CIAPIN1 SFXN3 USP30 SLC25A47 ALAS2 AGXT2 MRPL39 SUGCT MTUS1 IDH3B SLC35F6 C1QBP FGR MRPS27 MTFMT NDUFS6 NDUFB10 TIMM44 DUSP18 MRPL9 COQ7 PPP2R2B MSRB3 UBA1 SARAF BIK COQ8A LRPPRC ISCA2 DMAC2L BCO2 SLC25A10 MTFR1 SERAC1 IFI6 NDUFAF4 UBIAD1 CPT1B UCP1 FKBP4 CYC1 MRPL33 SLC25A6 DHX36 ACSL1 PARK7 MPV17 UQCC5 CHCHD4 UQCC6 NDUFA13 CA5A CA5B MICU2 MRPS2 CPS1 MRPL13 TRAK2 RSAD2 SPNS1 CYP1B1 TEFM MSRB2 G0S2 MTRES1 NME4 MTERF4 MRPS30 ATP7B GATD3 TIMM50 SLC25A36 ATG4B CASP4 GPX4 PDE12 MICOS10 COQ4 MIMS2 ELAC2 NDUFAF7 NDUFA6 ACSS1 RAD51C HADHB MMP2 DIP2A TRAF3IP3 OXR1 C10orf88 MTO1 ACSM1 UQCRC1 SFXN2 MRPL36 WWOX SLIRP SIRT1 FECH KANK2 HIF3A MPV17L2 NDUFV3 AFG3L2 FHIT WDR26 C15orf62 HAT1 MFF ALKBH7 ECHDC3 HSPE1 MRPS10 NDUFB1 MRPL38 SLC25A46 MCAT TMEM135 NSUN3 DLD ACP6 DDIT4 NUBPL NDUFAF1 MT-ND4 SDHAF1 MSTO1 UQCRFS1 NOA1 CYP27A1 MT-ATP6 MYG1 LIPT2 FDX1 TOMM70 REXO2 THEM5 SFXN1 MRPS22 SAMD9L SELENOO PARS2 YME1L1 DGLUCY ISCU BCKDHB MRPL22 TOMM40 NDUFA10 TMEM242 BCAT2 ABCB10 ATF2 CYP1A1 BNIP1 ACSF2 SLC25A18 COX8A RARS2 FBXO7 STAR SLC25A28 C10orf67 TICAM1 BOK SLC25A38 ATP5IF1 SMCP DARS2 MTCH2 SRC SLC25A33 NUDT1 UQCR11 PMPCB MRPS18C SLC9B2 MCU LONP1 GADD45GIP1 COQ2 TSFM NDUFAF2 MTIF3 THG1L HIGD2A MRPL11 S100A1 TIMM9 PLN ACSF3 DBT MRPL15 IFIT3 MTHFD1L GLS2 CLIC4 NDUFB4 MFN2 IVD MRPL24 GLYAT STARD13 MRPL16 SORD FAM162A ETFRF1 NDUFAF6 SARDH ACADM MRPL46 MRPS18A ATPSCKMT MRPL17 FTMT MMUT GRPEL1 IMMP1L MYCBP RAB5IF MRPL19 TIMM10B ABAT COX14 MTHFD2 CASP8AP2 NAXD MPC2 TMEM14A ACOD1 BLOC1S1 TXNRD2 NDUFA1 THEM4 MRPS17 OGT NT5M PIN4 HAGH CMC1 TIMM10 LETM2 HK2 POLDIP2 DNM1L MGST1 SUCLG2 ACAD8 FAHD1 CPOX MUL1 PCCB TOP3A ECI1 SLC25A1 FUNDC2 SOX10 ACSM5 COX4I1 SLC25A22 TRMU AFG2A AMBP GRSF1 HEBP2 MRPS18B DGUOK BCL2L2 FPGS MCUB VWA8 PISD VAMP1 BBC3 HSD3B1 XAF1 LACTB2 APOOL TRAP1 AK3 DNLZ MTG2 NUDT8 ATP5MK ATG9A NDUFC1 NDUFB3 ATP5MC3 MTOR NUDT6 ALDH4A1 TIGAR NLN GRPEL2 SPG7 FEN1 MTHFD2L DECR1 OGG1 WDR81 GCSH DNAJA3 CLPP SARM1 RUMY1 CYB5R3 PMPCA ACACB ATP5MJ GOT2 COX7A2 MAPK8IP1 ATP5F1A TRIM24 SARS2 LIG3 PAK5 GPAM DUT ACOT13 TP53AIP1 CYP2U1
Column: 41420_2023_1710_MOESM4_ESM.xlsx-Muscular_system-display_name
Caption: not expressed in that tissue (i.e., no value in the TISSUES database—see Supplementary Table **3**)  Supplementary Table 3

Genes (1252): GSTP1 GFER VPS13A ACSL6 ARMC1 DHX36 SIAH3 CYRIB POLG SLC25A36 REEP1 TMEM186 SLC9B2 NDUFAF5 NSUN4 SLC25A32 NADK2 HSPE1 ETNPPL PCCB PLA2G6 SPATA18 DGUOK ATPAF1 MICOS13 COXFA4 PC PDP1 SLC44A1 FASTKD5 PPP3R2 SFXN2 LETMD1 STK11 FDX2 MRPL21 VDAC3 IVD FIS1 SUCLA2 FAHD1 TST SLC25A44 MRPL35 CYC1 CIBAR1 TRMT10C COASY GRPEL1 DECR1 HSD17B10 MRPS17 DISC1 NDUFAB1 MPC1 CARS2 AKR7A2 CAVIN1 TACO1 TIMMDC1 TGM2 TIMM13 TIMM17B HK2 ENDOG GK2 COX18 SLC25A3 TRAF3IP3 CFAP410 CS CISD3 ANK2 RMDN3 D2HGDH MMUT ETFBKMT PRKACA BCL2L10 DMAC1 NDUFB10 MRPL23 HINT2 ATP5IF1 DMGDH MLXIP MRS2 NMNAT3 NDUFB7 SLC25A26 SOX10 MTIF3 FADS1 HADH SLC25A15 TOP3A MTHFD2 ZDHHC8 ABL1 LRPPRC SLC27A3 KMO PITRM1 ETFDH CYP27A1 ALAS1 COQ10A IBA57 DHRS2 AKAP10 HAP1 BAK1 TRIM14 DYNLL1 GCDH MYO19 PTRH2 EXOG CYCS PDHB MRPS31 NARS2 MOAP1 ATP5MK KARS1 CHDH GLS FARS2 ARMCX3 HEBP2 CYB5B SRC COQ10B MTERF3 DNAJC11 CPT1A SLC25A37 COA6 SLC25A2 NLRP5 SLC25A21 COX20 DLD ABCB10 TIMM8A EARS2 MTRFR TRUB2 LDHB FLVCR1 MCL1 TIMM9 HSD3B2 MRM1 CBR4 COX8A QTRT2 METTL4 RUMY1 TIMM10 COQ3 SARS2 ATAD1 PRICKLE3 MRPL44 NLN MRPS10 GPER1 YRDC TOMM34 DLST MYOC UCP1 PRELID3A BECN1 GPAT2 GATB SECISBP2 RAD51C PLEKHN1 ACSL3 PDPR MRPS35 LIAS LIPT1 GLRX5 PPP3CC SLC25A35 GLRX2 PCK2 CDKN2A CDK5RAP1 GRAMD4 PRKCA ALDH7A1 TSPO CMC4 NDUFB1 CYP24A1 NDUFAF6 CASP4 PLAAT3 ATP5F1B TARS2 NUDT13 PFDN4 EXD2 DMAC2L ALDH6A1 LIG3 MRM2 PINK1 TIMM23 SIRT1 MT-CO1 ACOT11 FEM1A MTG1 SSBP1 MPV17L2 LACTB2 PRKN SLC25A11 PDE12 YARS2 TANGO2 HIBCH HIGD2A CLPX PEMT ALKBH7 FAM162A NDUFS2 DNAJC19 QTRT1 NDUFS3 ADCY10 MTX3 METTL17 CHCHD1 MRPL28 SLC25A41 MRPL47 ACSL5 XRCC3 GATC COX7B2 PPTC7 SLC30A2 PDF MRPS14 ABCG2 ARMCX6 NT5M CFAP91 TIMM8B ASPNAT HSCB RNF5 CYP2U1 MTOR TRMU RIDA MTO1 MTIF2 CKMT1B ATAD3A AUH CRLS1 MYCBP ATP5MG VARS2 MIEF2 MICU2 PMPCB MGST1 MECR SLC25A23 DHX30 MRPL24 PYROXD2 ACOT7 PRKCD ZFYVE1 BLTP1 PMAIP1 TAMM41 COQ2 PRNP TMEM126A TIMM23B LACTB UQCC2 NDUFA6 PPM1K CPS1 OTC CPOX ABCB6 MIMS1 UNG CPT1B PARG SCO1 SLC35F6 SMDT1 GRSF1 TMEM11 HARS2 BCKDHB CHCHD7 MRPL20 ADSS2 FUNDC2 FBXO7 MT-ND4L DNAJC30 FOXO3 ADHFE1 PPP2R2B MT-CYB CYB5R3 NDUFB5 PPP1CC CHCHD5 DNAJA1 APOO CKB COQ8B FOXRED1 NDUFA5 RHOT1 DELE1 GCSH TOMM20 QRSL1 NME4 ME2 SLC8A3 MRPS18A BLID WARS2 ARL2BP TP53 OXA1L AK3 SLC25A24 MRPL32 FPGS CA5B BLTP2 HKDC1 CLU MRPL17 NDUFV1 THG1L RALA MAP1LC3B COQ8A TRIM24 NAGS PARS2 MTERF4 RTL10 COA3 RHOT2 RAB11FIP5 UQCC5 COX7A2L GTPBP3 SLC22A14 C1QBP POLDIP2 FTMT MRPS6 ARMCX1 OLFM4 ACACB DNAJA3 BCL2L11 CYP27C1 S100A1 PHB1 ACAD11 SDHAF1 PABPC5 ECH1 SIRT5 AIFM3 IRF3 MRPS2 BOK CARD19 COX7A2 MTHFD1L TRAP1 VDAC1 DMPK MTRF1L MLYCD SLC25A18 CASP8AP2 LONP1 MTFMT NDUFS5 IFI27 SUPV3L1 PDK4 SDHAF2 CYP1B1 SUOX PAM16 COX6B2 PNPLA8 DHODH BIK TMEM126B MRPL16 MRPL12 MT-ATP8 OPA3 MUTYH GATD3 PDE2A DNM1L PPIF SYNE2 ACSM5 SQOR HLCS SDHB SMIM20 UQCRB DEPP1 UQCRC2 UQCR11 MRPS11 MRPS5 BRI3BP NDUFS4 SLC25A53 TRIM39 SAMD9L ASAH2 ISCA1 AADAT SDHC NDUFA3 MYG1 SLC25A46 IFI6 RALBP1 SERAC1 SLC25A6 SLC25A47 VAMP1 ALAS2 PI4K2A BNIP3 TFB2M TOMM70 MFN2 ALDH4A1 SOD2 PFDN2 BBC3 STAR FUNDC1 BAD DARS2 FASTKD1 OPA1 CHCHD10 SORD ECI2 NDUFA13 IDH3A UCP3 MAOB ACSS1 ALDH1B1 CHPF TOMM40 ACADL EFHD1 BCO2 MRPL14 MT-CO2 NDUFAF4 ATAD3B AGPAT5 PNPT1 SCO2 NLRX1 GSR SPNS1 PYCR2 GK MRM3 HUWE1 REXO2 RDH13 WDR81 GLYCTK ECSIT BAX NUDT1 NOD2 NDUFV3 THEM5 MCAT MIEF1 METTL8 MRPL1 TRIM31 AMACR NR4A1 TMEM8B TOMM6 STARD7 ETFRF1 PIF1 IFIH1 GCKR NGRN GATM CMPK2 MRPL27 ELAC2 NAXE COX7B PUS1 HSPA9 ATG4B PPP1R15A SLC25A51 GLS2 SLC25A39 TTC19 TRAF3 ACSM3 HRK MRPL43 MRPL4 CMC2 VDAC2 STING1 ACAA2 NDUFA2 BCL2L1 ACSM4 MRPL52 PTCD3 ATP5MC1 PHYKPL ANTKMT NDUFS7 MCU DUT ABCD1 OGDHL VWA8 CCN6 MALSU1 PPA2 RCC1L CYP11A1 MRPS16 AASS MSRB2 MRPS34 NDUFB9 CDK1 MSRB3 PYCARD SLC41A3 MRPS28 ALDH2 MTRES1 LDHD PLA2G4F PLSCR3 COX5A WWOX COQ9 PISD PDHA2 ETHE1 TMEM135 XPNPEP3 MPST BNIP1 ARHGAP11B ACADSB MARS2 CLPB MT-ND1 METAP1D COX6C IFIT3 GIMAP8 NDUFB3 ACSM2A PUS10 CHCHD3 HSDL1 NDUFAF3 ACADS PDK3 USP15 SDHA C19orf12 AIFM1 IMMP2L AFG3L2 FASTK MRPL58 SARDH TOP1MT CCDC90B MRPL46 UQCRH USP30 STMP1 ACSL1 CKMT2 PIGBOS1 ME3 LARS2 PTCD2 NDUFAF2 TFAM ATG4D TIMM44 MTX1 POLG2 DNA2 UQCR10 PAK5 IDH3B MTG2 RAP1GDS1 SCP2 SLC25A10 LETM2 PGAM5 YME1L1 AMBRA1 ATP5ME GOLPH3 GPAM MTCH2 DHFR TIMM17A LRRK2 MICU3 SURF1 RNASET2 MAVS SIRT3 FGR GHITM CPT1C MRPS9 NENF UQCC3 MGARP ACOT9 MRPL9 TRIAP1 SLC25A19 NRDC HMGCL CEP89 MRPL55 MTERF2 SLIRP PDP2 SLC25A28 SLC25A42 UBB RNASEL ENOSF1 GCK VRK2 MTPAP MTCH1 COX14 CHCHD2 SLC25A43 SLC25A34 STARD13 MMADHC HIGD1A NUDT9 COQ6 MRPS12 MT-ND3 APEX2 ACBD3 PHB2 MRPL30 C15orf62 TDRKH MRPL2 C2orf69 WDR26 ACO2 NDUFA11 MAPK10 HAT1 RPUSD4 UBA1 AGTPBP1 COX6A2 RXRA SLC25A40 RSAD2 OXCT2 NAXD KGD4 URI1 RSAD1 ECHS1 COX11 FDX1 MFN1 DBT DMAC2 ALPL NOA1 RGS2 PTCD1 ATP5MJ GPX4 SLC25A13 GPD2 GLOD4 CEBPZOS MMAA ECI1 UQCRQ GLUL CLIC4 NFU1 CIAPIN1 COA4 UCP2 MRPS30 PYCR1 MTFP1 DNLZ FASTKD4 TSFM MGME1 BID MRPS24 ATP5MF FECH HAGH PNKD ZNFX1 SFXN4 ACAD8 NSUN3 MRPS18B ATPAF2 MRPS23 ACSL4 TIMM29 PI4KB CHCHD4 SLC11A2 NDUFS8 MT-CO3 SFXN3 FHIT TCAIM TOMM22 TIMM10B C14orf119 SUGCT GOT2 BCLAF3 SH3BP5 ACP6 KANK2 METTL9 VPS13C SELENOO BRINP3 MTLN MRPS22 RAF1 SLC25A1 ABHD6 RPUSD3 NDUFA12 RARS2 CHCHD6 MT-ND4 NDUFC2 SLC8B1 NFS1 HMGCS2 CABS1 PPP6C UQCRFS1 LYRM4 HSPD1 AARS2 UBIAD1 MRPS26 MRPL18 HIF3A NDUFB11 MRPS27 ATCAY DIABLO PIN4 G0S2 BCKDHA OXR1 C11orf65 CA5A SLC25A48 FASTKD3 SHMT2 AKAP1 COX8C BCL2L2 GADD45GIP1 MUL1 TRAK2 MICU1 PDSS1 MICOS10 SLC25A22 DNAJC15 AURKAIP1 ATP5PF ATPSCKMT MTFR2 TK2 GDAP1 AGK METTL15 MAPK8IP1 ATP5F1A PRORP JTB VAT1 TRMT61B DDX1 KLC3 NDUFA7 ABCB7 DEGS1 CYP11B1 AMBP AK2 NDUFA10 SARM1 ATP5PB GLUD2 BOLA3 PRIMPOL ALDH1L2 MRPL15 ACADVL CAPRIN2 NRP1 NEU4 DDAH2 PANK2 CSKMT FEN1 ACSM2B ASB9 SOD1 BNIP3L TMEM14A CLYBL TMEM65 CYP27B1 TARDBP ECHDC3 LIPT2 MTRF1 DGLUCY SLC25A31 STAP1 SLC25A30 PRDX3 AQP8 COA7 TAX1BP1 ATP7B COX7A1 PLD6 MFF ERCC6L2 ERAL1 MIGA2 MRPL41 RMND1 MRPS7 GLUD1 TMEM70 MRPS33 MRPL39 PYURF ROMO1 STX17 ATP5MC3 PCCA TMLHE NOCT TIMM22 APOOL PARK7 L2HGDH IFI27L2 MRPL57 MTHFD2L NUDT6 ATP5F1E SNN FASTKD2 DCTPP1 ERBB4 MRPL42 PPOX AFG1L MT-ATP6 MPC2 AKR1B15 HCLS1 PDK1 SLC25A4 PGRMC1 METTL13 MRPL3 HADHB PRDX5 NDUFB8 MRPS21 COA8 ARMCX2 RPS3 DDX21 SAMM50 SPATA19 MRPL48 PET100 MMP2 CMC1 MCCC1 BCL2L13 FKBP4 CCDC70 ETFB FLAD1 MRPL10 BDH1 CISD1 LTAP1 SPHK2 SLC25A12 FKBP8 TSPOAP1 NSUN2 TMX2 MT-ND2 PAGE4 MRPL38 DIP2A FH PGR PNPLA4 SIRT4 COX15 ATP5F1C TP53AIP1 NOL3 MMAB IDH3G NIPSNAP2 ARG2 MRPL37 COX6A1 PACS2 MPG SHC1 GUF1 HCCS CISD2 ACSF2 TXN2 RAB7A MRPL51 TMEM242 CNR1 TEFM SLC25A5 ACSF3 OMA1 GLYAT COQ7 MRPL13 RHBDD1 MRPS25 BCAT2 AK4 PDK2 TIMM21 LYRM7 MRPL50 NDUFAF8 TRIT1 TTC5 PDSS2 ACAT1 ETFA SFXN1 HTRA2 TMEM14C DHX32 SLC25A20 COX4I1 ACSS3 NNT ATP5F1D NDUFA9 ATP5PO OGG1 RAB40AL FXN HK1 TUFM PTPMT1 RPS6KB1 SDHAF4 PDHX MIGA1 RAD51 UQCC1 SPATA33 MIMS2 TOMM5 PLA2G4C CYP11B2 MPV17 MT-ND6 PET117 TIMM50 RTN4IP1 COX19 CASQ1 SYNJ2BP TRMT5 HADHA NDUFC1 DLAT MTUS1 ACAD9 HSP90AA1 PDHA1 TOMM40L MSRA ACADM GRPEL2 COX16 NDUFV2 MRPL19 DHTKD1 NTHL1 COX4I2 NDUFA1 UBC ACOD1 MRPL11 SLC25A52 NDUFA8 OSGEPL1 AGXT2 CYP1A1 AGMAT BCKDK MTERF1 ECHDC2 MRPL36 SARAF COX17 DHFR2 CCDC51 IDH2 HOGA1 POLRMT COX6B1 UQCRC1 AIFM2 SDHD TYMS TRMT2B MRPL34 MCCD1 SLC25A38 ALDH5A1 MRPS18C OXCT1 MRPL53 MCCC2 BCS1L IMMP1L MTFR1 ADPRS MRPL45 BOLA1 RNF144B IARS2 RAB5IF SUCLG2 OAS1 DUSP18 COA1 RBFA MRPL33 AFG2A FATE1 THEM4 ALDH18A1 PLN MAOA MRPL40 CRAT RAB32 PGS1 ABHD10 SFXN5 NDUFB6 SH3GLB1 ACSM1 TXNRD2 PMPCA ALKBH1 NUBPL MDH2 ACOT2 HSD17B8 PRELID1 COQ5 STOML2 NUDT8 ABAT GCAT MSTO1 RNF185 NDUFS1 KLK6 C10orf88 PARL TRNT1 XAF1 LETM1 NR3C1 NGB MRPL49 SLC25A25 PLA2G2A NDUFS6 ABCE1 MCUB MAPK12 ACSM6 OGDH GFM1 SLC25A16 SLC25A33 FDXR ATF2 TMEM177 APEX1 KIF1B AMT NDUFB4 MRPS15 IMMT COX10 OGT SLC25A14 COX5B FBXL4 CLPP SLC25A45 PLIN5 ATP5PD UQCC6 GFM2 COX7C SLC25A29 SGK1 KHDC3L MT-ND5 TICAM1 MCEE BCL2 TIGAR SLC25A27 HIBADH ISCU STYXL1 ISCA2 MRPL54 HEMK1 OXSM HSD3B1 HAX1 DDIT4 ACOT13 TFB1M MCUR1 SUCLG1 NDUFAF1 C10orf67 ABCB8 NDUFAF7 OAT MIPEP TMEM223 CPT2 NDUFB2 ATP5MC2 BLOC1S1 TRAK1 PLA2G4B SMCP SDHAF3 ATG9A TOMM7 DDX28 COQ4 HPDL DAP3 SPG7 MRRF MTX2 MRPL22 GPS2 NIT1 GLDC TCHP
Column: 41420_2023_1710_MOESM4_ESM.xlsx-Nervous_system-display_name
Caption: not expressed in that tissue (i.e., no value in the TISSUES database—see Supplementary Table **3**)  Supplementary Table 3

Paper: PMC10654391
